Paper: PMC7593526
Source: Rummagene, which extracts columns of genes from supplementary tables. Genes are given as human symbols even where the study used another organism, and not in the table's order.

Column: fcell-08-563604.nxml--Unnamed_0
Caption: internal control was analyzed by quantitative reverse transcription PCR (qRT-PCR) with respective primer pairs (**Table 1**)  Primer sequencesPrimerRPS18RNase1COX-2IL-8CSNK2A1CSNK2A2CSNK2BRCOR1SIN3ASIN3BCHD3CHD4Region ARegion BRegion C
Genes (10): CSNK2B, CSNK2A1, CHD3, RCOR1, SIN3B, SIN3A, CSNK2A2, RPS18, PTGS2, CHD4
